Paper: PMC5752477
Source: Rummagene, which extracts columns of genes from supplementary tables. Genes are given as human symbols even where the study used another organism, and not in the table's order.

Column: oncotarget-08-108738-s008.xls-top_100_differential_genes-id; oncotarget-08-108738-s008.xls-top_100_differential_genes-symbol
Genes (83): ACBD6, ADAM17, ANAPC4, ANKRD37, ANO7, BRINP3, C11orf68, CATSPER1, CCDC186, CCN1, CD163, CD36, CDC34, CEP41, CLIP2, COL5A2, CPT2, CTDSPL, DCUN1D4, DHRSX, DNAH14, DNAJC13, DTL, EHD4, EIF2AK1, EPB41L2, ERO1A, ERV3-1, FAM13C, FANCG, FBLN1, FCGR2B, GORASP1, GUCY1B1, GZF1, HEBP2, HEMK2, IL18BP, INO80D, LMO4, LTBP4, MEF2D, MGA, MS4A6A, MT1G, MTERF1, MTHFSD, MYLIP, NOC4L, NRDE2, ODF2, OSTM1, PACS1, PEX6, PLPP5, POTEM, PUS1, RAB40C, RAET1E, RBM15, RCC2, RHNO1, RNF187, SCN2A, SLA2, SLC24A1, SLC33A2, SLC35B4, SLC66A1, SMG8, SPP1, STAG3, TBCK, TIMM8A, TP53BP1, TXNDC11, USP33, WDFY3, YTHDF3, ZBTB33, ZNF654, ZNF689, ZRANB1
